Paper: PMC8960258
Source: Rummagene, which extracts columns of genes from supplementary tables. Genes are given as human symbols even where the study used another organism, and not in the table's order.

Column: Table2.XLSX-Sheet1-Unnamed_1
Caption: Click here for additional data file
Genes (1238): CIMIP2B LMX1A FOXD3 H2BC10 TEX26 TIFAB ADGB HOXA11 APOA5 C8orf74 SFTPC FOSL1 KIAA0319 FGFBP2 GALNTL6 GALR1 AKR1C2 BUB1B TNR KIF14 CDT1 TPH2 MEIOB CD1C CTSV H1-5 PCSK1 IQCM ADAM2 UTS2B ALOXE3 AGER SLIT3 ACAP1 SYT15 TEX19 CLEC2A UPK1A VWA3B TRIM9 PTCRA PTGR1 CALCA TMEM74 SOX11 GABRQ SST SBSN FGD2 TMPRSS15 ICAM3 SCN7A OR1F1 CREG2 CASQ2 CBLN2 LHX8 CDHR4 TACR3 DKK1 DNAI1 PROC H2AC25 SUN3 GMNC FCRL5 ABI3BP CDCA3 VGF KRT9 CBLN4 ATP6V0D2 CAGE1 PIK3C2G NPC1L1 SLC5A5 CALY PAX5 LHFPL5 SYT14 CHIT1 FMO2 COL20A1 RASL10B LY86 GPX2 KRT72 PCDHA6 AADAC ALOX15 IAPP LYPD3 MROH9 HBE1 CFAP58 DNAH9 CDH7 HAO1 PRAME FGF12 KEL PTGDR MUSK GPM6A FOXE1 NTS TGIF2LX FOXD1 DCAF8L2 LCN15 BPIFB4 NEFH LOC102723475 DEPDC1 LGI3 POPDC3 SSX1 P2RY12 FDCSP HAPLN1 TH SOHLH2 MS4A1 CBR1 SP9 ADAMTS8 CAPSL NKAIN1 PVALEF LYZ IGF2BP1 POU2AF2 PKP1 MYCN COX8C CNGB3 GPR15LG UGDH CIMIP1 CNGA4 ICOS KCNJ5 OR2B6 TLX3 INMT MAGEA8 IL24 HBA2 VCX3A INSL4 SPX GIP IL16 PACRG SLC16A14 KLK6 GPR26 ZBBX LINGO2 TINAG HBA1 PLA2G2D F7 H2AC4 TEKT1 OGN ALPP H4C4 GUCA2B TBR1 LHFPL3 NPIPB13 DEFB124 PCK1 LRRC36 BTN1A1 MCHR2 SSX5 MFAP4 KRT6C NQO1 ABCC12 NXPE4 AMY2A SCGB3A1 CYP2F1 KLRB1 XG GPR55 SMKR1 LTA TRIM72 PNMA8C LOC124900467 SCIMP SELP TFF1 ITGAL LCNL1 TLX1 KIF1A TTLL10 HTRA4 AGBL1 MMRN1 MAGEC2 HLA-DOB KIF18B TMEM190 CD40LG DLX1 C10orf90 ACKR1 IHH SPMIP6 CHGA TSPAN19 CR1 LRRC18 CRTAM GLTPD2 POU4F1 CGB8 DDX53 DRC5 HTR3A DNAI2 COL6A6 BTLA S100A2 NLRP11 CD69 PRC1 CCL23 PSG4 DNASE1L3 G6PC1 ALDH3A1 HLA-DQA1 LYPD8 FAM180B VEGFD RETNLB ABCA10 CFAP157 ZNF99 CD177 OVCH1 TMEM232 KLK2 CD37 KNG1 OBP2A H2AC16 CENPA CEACAM8 OVCH2 TDRD5 KLRG1 ATP6V1B1 OCSTAMP PITX1 CA9 DLEC1 TM4SF20 FGA CDC25A AKR1B10 SELL CASS4 KIF23 CDHR5 CSAG1 DNAI3 CD300LG RCOR2 C12orf56 DDC AMER2 ZNF728 OSGIN1 PIWIL3 DYNLT4 KCNJ18 VWA3A EVI2A TSPAN32 MS4A4E LRRC74B TENM1 KLRK1 CALML5 TAGAP OTX1 MAGEA1 ABCC2 OIP5 OR6K3 CFAP91 BPIFA2 DCC CALCB TUBA4B SMIM45 HSF5 DNASE2B LRRC31 SERPINI2 CD52 BCL2L10 P2RX1 ANKUB1 TEX101 PRDM13 S100P FAM25A NKAIN3 CFAP161 SEPTIN12 ARHGAP15 NTRK3 PLK1 SCN4A TTC24 ACTN2 LSAMP OR52P1 IRX4 SEPTIN14 PITX2 MS4A7 PAGE1 ELOVL4 GNG4 HTR1D ZIC4 KCNA5 PIMREG CALR3 KCNF1 RIMBP2 ANKRD40CL CGA PRKCB SAMD3 ANGPTL5 PADI3 GABRG2 RASGEF1C RSPO1 LRRN3 DYNLT5 PI16 ETNPPL SPOCK1 ASPG PRR20G COX7B2 AMELY PSG9 HS3ST2 HAND1 MRGPRX3 CLEC2L NKX2-4 GFY HJURP TESC AKR7A3 TERT HYDIN LIPK SCGB3A2 TRPM8 MAGEB6 RNF186 IGSF6 SERTM1 KRT6A CFAP107 ERVH48-1 PBK FLG2 EMX1 KRT81 E2F7 SPANXC PPP2R2C CDCA5 MYO18B FOXL2 PTH2R FZD10 ZDHHC22 TAC3 C22orf15 INHA MUC2 MCEMP1 ANKRD66 NBPF4 NCCRP1 ANXA13 MYOCD IL20RB TCHHL1 HLA-DRB5 GDF10 TTLL9 POU2AF1 KCNE1 SERPIND1 CD2 CCDC170 APOC1 HBQ1 CDH2 KRT1 SVEP1 DCDC2B KLK13 MEIOSIN KCNA1 NOTUM CPLX2 RNFT2 LBP MAGEA10 KIAA2012 CDH17 HOXD12 NKX2-5 GPIHBP1 HPSE2 THPO CAV3 BTNL9 MUCL1 CENPF SPMAP2 HDC HLA-DOA ZNF80 ODAPH CCR4 LHX1 KRT20 TIMD4 ENO3 SPINK4 CCNB2 CD6 FCN3 TRPM5 IRF4 HMGA2 CD1B DRP2 UNC45B ORC1 CRB2 DSG1 XCR1 GPR174 LIN28A RGS13 AHSG KCNK9 SACK1A CR2 UCHL1 CPS1 AGXT2 PNCK EPPIN ACTL8 CAMK2N2 SLC1A6 FOXI2 DLX6 DPYSL5 CCR2 PPP1R42 H2BC13 PZP USH1G SP8 CABCOCO1 NXPH4 PNPLA5 C10orf67 TDRD6 CCDC141 ACP7 FGG ROBO2 KLK5 CA6 AKR1C1 PTPRQ MAGEA12 ZNF114 BTNL8 CCL16 ERICH3 UBE2C TESMIN GABRG3 CCDC60 ART4 GPR18 PAH CARD18 CLC SLC30A8 CHD9NB INSL6 JAML SLFN14 H2AC14 ARTN CLGN VPREB1 WFDC6 RUMY3 GINS4 CATSPERD MYEOV MAGEB2 KCNJ4 CLMB BMPER CDC6 CBLIF ARMH2 PYHIN1 SLC18A1 PASD1 GAL CFAP43 TNFRSF13B TPTE SPANXD ZNF98 F2 DPYS NDST4 EEF1A2 ACMSD ADGRG4 RAX LMNTD1 INA ODAD2 FAM9C FLACC1 SACK1C KCNA2 AGTR2 IL2 DPEP2 EPHA6 FTCD SIAH3 TCL1A HLA-DMB GCLC BEST3 SPATS1 HSD17B13 COL2A1 LRP1B ZNF475 MAGEA4 PCDH11X TNFRSF13C BLK TLR10 KCNU1 SCML4 CDH18 MEIOC TTK ASPM SYNDIG1L KCNQ2 HTR2C ESX1 LGALS7B IL21 ZIC1 ZNF695 GABRR1 TM4SF4 GPR50 CFAP77 DYDC1 CD22 HAS1 FSTL5 LRFN2 HOXD13 JCHAIN FCRL1 RUMY2 RIMS2 KCNV1 SEC14L3 DNAAF1 WNT16 HRG CLEC4F SLC38A8 H4C2 CHRDL1 PCDH15 RGSL1 HEPACAM2 GAPT ZNF492 NPAS3 TSKU CGB5 PIWIL1 HEPACAM FXYD1 CHRNA2 GRIA1 OGDHL EOMES LY6K C1orf105 ZNF676 LHX2 GH2 OTOGL GYPE HOXB9 SH2D5 IZUMO2 FAM133A TNFRSF17 CLEC17A TAC1 MKRN3 CCR7 A4GNT SERPINB5 CRHBP CD5 NECAB1 SMC1B DES CNTNAP5 SLAMF1 CD19 NUF2 BANK1 RAB44 HMGA1 CTXND1 COL25A1 NMU GUCY2F IGFBP1 AKAP14 CHRNB3 RHOV CDX2 CYP2B6 GLYATL3 C2CD4D BTK S100A7 PADI1 GPR37L1 LIPN MPEG1 FGF20 CASKIN1 P2RY13 ZNF556 ERVV-2 FTHL17 CXCL13 LCN6 TNNT1 CIDEC KISS1R CA12 CCDC17 CSAG2 RAET1E GCLM SYT5 RAET1G MACROD2 CFAP73 MELK CXCR5 CD1E CASP14 LY9 TNFSF8 MAGEA11 PAPPA2 SLC14A2 C11orf21 DGKB C1QL1 RIPPLY2 MAMDC2 FSTL4 FHL5 OTOS CFAP276 KLHL6 ANKRD34C INSYN2A FOXE3 ADH1B TPX2 AUNIP FCN1 SMOC1 EPPIN-WFDC6 C1orf141 PSG3 CCL19 SIX3 PCDHGA8 KRT40 NAA11 SASH3 MCM10 TICRR TCF21 SPRR2D TDRD1 ZNF560 ISX CXorf65 DMRTC2 NEIL3 CALML3 RRM2 CFHR4 SPRR2A PRDM9 EVX2 PTPRC HOXA13 LTB EXOC3L4 CLDN6 P2RY8 ASPA SFTPA1 MSI1 KLK8 ITLN2 FCMR NCR3 CFAP100 AMBP SCN10A STAP1 C1QL4 MAP3K19 AKR1C3 HTR3C EN1 CFAP141 SPANXB1 SCN2A CDH16 CD28 RASGRP2 SERPINA9 KLK12 SPRR2E CLEC10A VCX3B ADAMTS20 ECRG4 B4GALNT2 SLC38A3 P2RY10 LILRA4 MMP19 A2ML1 CEP55 CDA KRT14 AIRE IL22 CDK5R2 SIGLEC8 FST PLP1 CAPNS2 KIF4A RXFP2 FAM216B NCAPG FOXN4 SLC6A2 VGLL2 NKX2-3 CHRNA9 THEMIS PPP1R17 PTGDS UGT1A8 PTF1A PCDHA1 EXO1 PNMA5 DKK4 MAGEB17 AMPD1 SGO1 WDR38 MAEL ADH4 FHL1 GOLGA6L7 SRXN1 ZNF280A MEI4 GABRA2 SSTR4 CA4 NLRC3 OR56A3 ZAN GIMAP5 ANLN TMEM132C KRT13 GFRA1 CARD14 CBR3 GABRA3 EPHA8 ASCL1 MDGA2 DNAH8 HPDL ERVMER34-1 OTC GRM4 CYP24A1 B3GNT4 ATP1A2 TAF7L TFEC ASPNAT SPAG6 CTSG LTF H2BC17 ABCD2 KYNU UBASH3A ERCC6L NKAIN4 PAGE2 STC1 SCGB1A1 ALDH3B2 NIBAN3 WDR72 BNC1 KIF2C PNOC ZFP42 SCRG1 IGF2BP3 PTPRT ZAP70 FOXL2NB MYOC CLPSL2 H3C7 H2AC21 IL26 F11 COL6A5 LYZL2 H3C11 MAGEC1 NKAIN2 ITGA8 LY6D RXRG SNTN LOC124906010 DSCAM CHRNA5 FABP4 SLAMF6 DNAAF6 ACER1 PFN2 RHCG CGREF1 LIN28B SLITRK1 GH1 OMG CLDN8 CXCR4 ATP1A4 CTAG2 TMC1 HEMGN STXBP5L ISM2 MAS1L ABCA6 RGS1 CMA1 SOHLH1 CRLF1 SH2D1A TOGARAM2 CFAP52 PYY TMEM100 ZNF716 GLYATL1 SLC22A10 DHRS2 RGS18 ZPBP2 CLVS2 CFAP299 KHDC1L FGB FCER2 AQP10 VPREB3 FOXM1 KRT16 MYH2 PLK5 DRC1 LCN1 TBC1D10C TRAF3IP3 PI3 PAQR9 IL5RA RTP5 RAB3B HGD HOXD10 CFAP95 UPK2 NXF3 STRIP2 LINGO3 HOATZ SPAG8 CALB1 CRYBA2 APOC3 FMR1NB SLC6A4 CNR2 VAX1 SFTPA2 UGT1A6 SKA1 OR51B5 ACSM5 KRT83 GJB3 LORICRIN FCRLA FCRL3 LDHC ANKRD18B KRT6B LOC102724560 STOML3 SLC7A5 H2AC12 CD79A GNAT1 ZIC5 SNCG TMEM212 GBX1 PTPRN ADRA1A CRABP1 CD48 TMEM179 KRT17 HAP1 CLDN10 SLC10A4 STRA8 SLC6A15 SPDYC KRT34 NWD1 SAGE1 FAM107A C1QTNF7 ANGPTL7 BIRC5 PANX3 IL17F CRHR1 CTCFL HLA-DPA1 CYP4F11 NR1H4 FAM9B DCAF4L2 GAPDH DMRT1 GLDC LRRC71 KLK14 PAGE2B DLL3 GAST NTSR1 TESPA1 PKHD1L1 CFAP46 CCDC33 LGALS2 MYBL2 STC2 CIBAR2 CADM3 NPW CYTIP PRG4 ABCA9 S100A9 HOXC12 APOBEC4 MELTF IGLL5 SAXO2 C20orf141 ITK ALX1 OR52N4 GPR31 ACADL FOXG1 EMX2 CLEC12B PHOX2A NEK2 MYPN FOSB EVI2B LEFTY2 PAGE4 PVALB AKR1B15 HBB RSPH4A C1orf87 PPP1R16B TEX15 MS4A2 MAGEA9B FREM3 ZIC2 SKA3 SLC2A2 PSG5 CD79B SIT1 NR5A1 ITGAD DCSTAMP ABCA8 DSG3 KLHL33 MGAT5B MS4A8 IRF8 SLC5A12 FGF21 FCAMR CCL14 CHST9 CD3G SPATA4 IL10 TRIML2 DUOXA2 CSAG3 ELAVL2 OR51B4 C6orf118 CLEC9A RSPH10B2 PCSK2 CD3E AKR1C4 NEFL CD247 ZMAT4 VIPR2 CD27 LRRTM3 TF CFAP65 MEOX1 ARHGAP36 MORN5 PKD1L2 SPIC DNAH12 CD96 ALKAL2 CFHR5 BTNL3 PARP15 TROAP DYNLRB2 SBK2 TUBA3C SYNGR4 GRIK5 GPR183 SPN DCAF8L1 FETUB TXNDC2 BARX1 H2BC3 NECAB2 DTHD1 YBX2 UNC5D AURKB HAL ARHGEF4 RGS20 CLXN TTC29 SLC2A1 TNXB H4C1 CPB2 NLRP13 SLC7A11 SIGLEC6 GFRA2 FLT3 CHRM1 ZNF831 RPL10L NR0B1 TRAT1 DLX2 C7 SCG3 CFP SLC15A1 CYP4F3 HHIPL2 RASAL3 PNLIPRP3 ECT2L ANO3 ADAMTS19 TTC16 FGF5 DPPA2 TXNRD1 CABYR AURKA HMX2 TKTL1 GIMAP7 GBX2 VWA5B1 TMEM82 LAX1 TMEFF1 CLDN18 WDR87 CCNB1 DEFB126 GP1BA CALB2 ESPL1 INSM1 CCL18 DUSP9 KIFC1 PDCL2 CDC20 CCR6 SOX15 FXYD4 KRT78 RUMY4 SLC39A5 MARCHF4 IKZF1 RET RGS22 LCN10 C11orf97 NUGGC PRSS56 CNTNAP2 HOXD11 PRR11 BEX1 ODAM SPIB FCRL4 PIK3CG LILRB5 ARC C1QTNF8 ODC1 ZNF729 IL7R GZMK CD200R1 CBX2 G6PD

Column: Table2.XLSX-Sheet1-Unnamed_2
Caption: Click here for additional data file
Genes (1245): IRF4 TMEM212 GH1 ERCC6L ISM2 HOXD11 THPO ZIC4 ASPNAT KEL FAM107A CD3G NXPH4 PSG9 BPIFA2 LTB FOSL1 KRT16 HOXB9 GAPT ZNF280A GBX1 NEIL3 ZIC5 SLC6A15 RPL10L NOTUM PKHD1L1 EVX2 RAX EXOC3L4 GALR1 C1orf141 PRR11 HHIPL2 MELTF MAGEA11 HJURP CFAP161 EMX1 CYP2F1 PCSK2 FLG2 KLK14 BTN1A1 KLK5 LRRC36 EOMES CD177 ITK DCC RAB44 WFDC6 GLYATL3 ALOXE3 SEPTIN14 NLRC3 MAMDC2 TINAG H4C2 CLGN TF VCX3B SERPINI2 INSM1 HLA-DRB5 TGIF2LX GPR15LG AMPD1 EN1 ATP6V1B1 ANXA13 LHX1 CPS1 ANKRD66 LY6K USH1G RIMBP2 TMEM190 SELL RSPO1 JAML DLX6 PSG3 SLC2A1 OIP5 CDA MCM10 UGT1A3 KYNU MYPN CD5 PARP15 AKR1C4 UGT1A6 NTRK3 TOGARAM2 NQO1 CCR6 ERVH48-1 HOXD12 SSX5 SNTN MEI4 HLA-DOB OGDHL MSI1 GUCA2B DSG3 C1QTNF8 LYZL2 CAMK2N2 SLAMF6 KLRC4-KLRK1 HLA-DPA1 MAP3K19 CGB8 KLHL6 H3C7 ABCC12 NUGGC COL25A1 TBC1D10C FCRLA RGSL1 OBP2A PROC C1QL1 IL10 GIMAP5 CGA TROAP OR2B6 SCN10A GABRG2 GNG4 LY9 TBR1 GJB3 TNFRSF17 CDH2 DYDC1 TUBA4B FAM180B SCN4A SOHLH1 CALML5 DSG1 CXCL13 SMIM45 PRSS56 GAPDH KCNJ5 CDC20 LRRC71 VCX3A GYPE HAL CRABP1 TNFSF8 LRRC18 SLC15A1 EMX2 NKAIN4 DNAAF6 SERPINA9 CLDN6 ZBBX INA KIF4A FHL5 RASAL3 CDH18 FZD10 IQCM PAGE2 DNAAF1 KRT14 CHRNA9 SLFN14 KCNA1 C1orf87 KIF2C CD69 HAO1 LYPD3 CD2 HTRA4 AKR7A3 TCF21 OR51B4 LGI3 MAGEB2 GPR174 KCNA5 CALCA GCLC FOXD1 GABRR1 ECRG4 CAPSL PKP1 CDK5R2 ADAMTS20 DLX1 TNNT1 PBK PRAME HAP1 FOXL2 EPPIN-WFDC6 GMNC SLAMF1 SAMD3 SCRG1 RHOV CLC KRT40 IHH PTH2R APOBEC4 CPB2 PTCRA HTR3A UNC45B CASP12 ZDHHC22 CCDC60 THEMIS CCDC141 FOXM1 SPMIP6 LSAMP RETNLB CLVS2 KCNU1 TXNRD1 NKAIN3 ELAVL2 KLK12 AKR1C1 VWA3B CD1C CBLIF ESPL1 SLC7A11 VWA3A PIMREG TUBA3C GZMK SBSN LBP SCN2A ANLN PTPRQ FST ITIH1 TRAT1 LILRB5 FSTL5 LRRTM3 H2BC17 HTR3C SPAG6 BEX1 CBLN2 C20orf141 PTGDS NCCRP1 TEX101 DCAF8L1 C10orf67 HAPLN1 CSAG2 ODC1 LOC102723475 FOXG1 CFAP77 MEOX1 GLYATL1 CIMIP1 CYP2B6 CR1 KCNA2 TMEM100 DCDC2B KRT13 KCNQ2 KRT6C GALNTL6 CARD18 KLK2 LRFN2 ADAM2 CCDC17 PCDHGA8 CDC25A RNFT2 LCN6 UTS2B GABRQ IL2 PAH FTCD CBX2 TMEM232 CCL23 H2BC3 A2ML1 TRIM9 CBR3 ZPBP2 KRT1 GUCY2F SPIC POPDC3 S100A7 RAET1G GDF10 CHIT1 APOC3 FCER2 SLC5A5 HEPACAM2 CAV3 LOC102724971 LIPN ZNF728 PRG4 HMGA1 LINGO2 CD6 LYZ TACR3 SBK2 CYTIP NEK2 LAX1 MGAT5B DDC KCNJ18 PAGE1 CCL18 RXRG TLR10 DUSP9 NEFL KISS1R GOLGA6L7 LEFTY2 PCDHA1 GPX2 GINS4 TNFRSF13B P2RY12 CRB2 NTS UGDH RASL10B CDX2 EVI2B KNG1 S100A2 DYNLT5 CLDN10 GPIHBP1 ODAD2 PADI3 AKR1B15 IL17F DNASE1L3 FCMR TPX2 ACADL CBR1 GABRA3 LORICRIN BANK1 HBQ1 LGALS7 SFTPC MCEMP1 CGB5 ANO3 STAP1 LRRN3 TESC ACAP1 KLRK1 ODAPH PACRG NR0B1 FHL1 F7 C11orf97 PYY CABCOCO1 ADGRG4 CCNB1 CRTAM KCNF1 UPK2 ACTN2 ABI3BP INMT PAQR9 HPSE2 CD48 SPANXC CCL19 TTLL10 UNC5D ABCA6 SLC39A5 MS4A7 FGF5 LOC100653049 SAXO2 POU2AF2 DNASE2B TCL1A FAM9C COL6A6 BPIFB4 H2AC14 SST MAGEA10 EPHA8 CLEC2L COX7B2 FGFBP2 PIWIL1 RUMY4 NKX2-4 FGF20 KLHL33 LMX1A SCGB1A1 VGLL2 KHDC1L TFEC POU2AF1 DRC5 P2RY8 TMPRSS15 EPPIN AKR1C2 LGALS7B HSD17B13 SMC1B ERVV-2 P2RX1 DLEC1 ZNF492 PTGR1 DPEP2 ARMH2 CRHBP MAGEA4 MELK PTPRC NUF2 SSTR4 RGS22 SFTPA1 SFTPA2 UBE2C TDRD1 KRT20 STC2 CFP AMELY ARHGAP36 ERICH3 CHRM1 CHRNB3 SSX1 IAPP AQP10 CNTNAP2 VEGFD KIF14 UPK1A IZUMO2 HRG POU4F1 DNAH12 RAET1E DCSTAMP C7 LHFPL5 NBPF4 TAGAP SLC7A5 CTSG ZNF114 OVCH1 CD300LG SNCG GRM4 COX8C CALB1 SPATA4 LRRC74B FGF12 OCSTAMP RUMY3 HMGA2 CHST9 ITLN2 IRX4 ACSM5 CRHR1 OR6K3 BNC1 CD37 XCR1 LIPK ZIC1 FCRL1 KLK6 GIP OR51B5 AGER ZNF560 IKZF1 MFAP4 HOXC12 ERVMER34-1 BTK TEX19 CFAP141 CD28 MYH2 NPC1L1 PRDM9 PNOC RSPH4A DYNLT4 CHRDL1 F11 H2AC21 PITX2 CDC6 CA12 SPRR2A TAF7L EXO1 HEMGN MCHR2 HOXD13 ALX1 TDRD6 OTC CIBAR2 DNAH8 MS4A4E OTOS NXPE4 CENPA LGALS2 CLPSL2 WDR87 NEFH SP8 NTSR1 ZFP42 MAGEA8 OR52P1 WDR72 FCAMR NKX2-5 HTR1D SLC10A4 MAEL LTF OGN CD22 IL24 C1QTNF7 ISX ZAP70 DGKB SYNGR4 CD96 ARC C1QL4 ALDH3B2 TXNDC2 CGREF1 IL7R SLC1A6 TMC1 HEPACAM RGS18 TESMIN LTA MEIOB SLC22A10 CLEC10A TKTL1 NPIPB13 GPR18 RIMS2 SH2D5 BEST3 G6PC1 SCG3 BTNL8 GPR55 DNAH9 OR56A3 LOC100533997 C12orf56 ANKRD40CL TLX3 KRT72 FSTL4 FGF21 WDR38 RTP5 TAC1 KRT9 LYPD8 F2 NIBAN3 C10orf90 PAGE2B AGBL1 KIF18B TTC24 ABCA9 GRIK5 SCGB3A2 HBA2 PNMA5 KRT34 ECT2L H2AC16 FETUB GLTPD2 KIAA2012 ADH1B TH MYEOV PNMA8C INHA SOX11 PPP2R2C C2CD4D ADH4 SPAG8 FGG HTR2C SAGE1 DRC1 ZNF831 NR5A1 DNAI1 TPTE SPX ABCD2 MROH9 TSPAN19 IGSF6 ARTN ART4 ACER1 MEIOSIN GBX2 FREM3 NKAIN2 ZNF729 LCN1 YBX2 SYNDIG1L ESX1 ALOX15 SLC30A8 SLC38A3 CLMB DEFB124 MUCL1 SOHLH2 CEACAM8 CFAP100 KIAA0319 OTOGL VGF CCR7 PKD1L2 CTAG2 CALY SP9 ADGB MAS1L MRGPRX3 KIFC1 NCR3 ADAMTS8 CCNB2 SKA3 SLC38A8 VWA5B1 CFHR5 ADRA1A RGS1 SASH3 CYP4F11 FCRL5 LRP1B TEKT1 CTCFL MYOC ZIC2 TDRD5 COL20A1 MAGEA9B C22orf15 IL21 TMEFF1 ACKR1 CFAP299 ARHGAP15 LIN28A PIWIL3 PSG4 CD3E E2F7 HS3ST2 PRKCB SLC2A2 INSL4 FOXN4 PVALEF KRT17 C8orf74 ELOVL4 CRLF1 H4C1 ASPM ZNF676 ACTL8 FAM133A CLEC4F DDX53 TMEM179 RCOR2 CMA1 FGB SYT14 FMR1NB SCML4 NDST4 CD1E SOX15 LILRA4 PTPRT CCR4 CENPF CRYBA2 STRIP2 APOA5 ITGA8 EVI2A IGLL5 CDHR4 CD79A FAM25A GRIA1 ORC1 HLA-DMB AMER2 MPEG1 NOX5 RASGEF1C SLC6A4 SPATS1 CFAP276 CIDEC SPIB PADI1 ASPA XG PNLIPRP3 GPR183 PNPLA5 CLXN SLC16A14 GFRA1 KLRG1 CASQ2 PAPPA2 KRT78 NLRP13 CLEC9A IL5RA H3C11 CXorf65 VPREB1 FCN1 CHRNA2 FAM9B LDHC TM4SF4 NCOR2 ICAM3 B4GALNT2 SLITRK1 AHSG CALR3 GFRA2 C1orf105 DCAF8L2 ODAM SMKR1 CLDN18 WNT16 PCDHA6 SGO1 S100P TM4SF20 ANKRD34C GPR50 CD40LG RXFP2 CASKIN1 CATSPERD AGXT2 H2AC12 ANKRD18B AURKA GABRG3 SIGLEC8 CDH7 FOXI2 SIGLEC6 AKR1B10 FOXE3 CFAP52 FLACC1 CXCR4 IRF8 PPP1R42 TAC3 PAGE4 SLC14A2 CNR2 DNAI2 PVALB KCNE1 PCK1 CD27 MYO18B TRPM5 SACK1A STXBP5L OTX1 SVEP1 DTHD1 DRP2 CFAP157 CASS4 KRT6B TMEM132C SLC18A1 P2RY10 SERTM1 RGS13 TRIML2 CDH17 STC1 SACK1C PSG5 LCN15 COL2A1 ASPG CDCA5 AKR1C3 RUMY2 FTHL17 CFAP58 HLA-DOA CCDC33 CDH16 GH2 OMG CFAP46 TIMD4 TRAF3IP3 H4C4 ACP7 INSL6 SPINK4 PLA2G2D NCAPG TRPM8 JCHAIN DPYS MS4A2 SLIT3 DSCAM PFN2 CNGB3 APOC1 HOXA13 TMEM74 ZNF716 NLRP11 CFAP43 ZNF99 HOXD10 SERPINB5 UBASH3A TNFRSF13C PTPRN GP1BA FGD2 H2BC10 PTGDR PI16 RIPPLY2 B3GNT4 TIFAB TTC16 KLK8 TENM1 CFAP65 FLT3 HDC MAGEA1 ITGAL PIK3C2G CFAP73 FXYD4 PCDH11X HOXA11 LCN10 DKK1 ANGPTL5 CLEC12B HYDIN UCHL1 PAX5 MMP19 GPR37L1 SRXN1 SH2D1A ZNF80 FCN3 AKAP14 SERPIND1 KLRB1 FXYD1 P2RY13 NPW TSKU TFF1 FOXL2NB CD200R1 TERT HPDL OSGIN1 CYP4F3 GIMAP7 CA4 FABP4 CLEC17A KCNK9 S100A9 CARD14 ETNPPL AIRE STOML3 KIF23 EEF1A2 DPYSL5 NAA11 IGF2BP3 MS4A8 TICRR KCNV1 GCLM CD52 CLEC2A PPP1R17 SELP ASCL1 CABYR KCNJ4 ACMSD HOATZ CCDC170 SUN3 AGTR2 DEPDC1 BTNL3 ITGAD PHOX2A NXF3 MMRN1 ALKAL2 DYNLRB2 HBA1 H2AC25 ANGPTL7 ALDH3A1 PCSK1 GNAT1 FOXE1 CFHR4 HLA-DQA1 GFY CLDN8 ROBO2 HBB MEIOC ATP1A2 PDCL2 LHX8 PRR20G UGT1A8 SLC5A12 AUNIP HAND1 VAX1 DNAI3 CIMIP2B SPANXB1 SIX3 TTK STRA8 BLK ZAN PIK3CG CD19 HGD SCN7A SCIMP SPANXD GPR26 MAGEC2 CASP14 CAGE1 SPOCK1 PNCK ADAMTS19 AMBP PITX1 NMU MARCHF4 GPM6A CTSV FOXD3 LCNL1 NECAB2 ABCA8 ZMAT4 RASGRP2 DKK4 CADM3 RHCG MKRN3 SPMAP2 SLC6A2 INSYN2A CBLN4 FGA MAGEB17 H1-5 ATP6V0D2 CNGA4 C6orf118 MACROD2 PRDM13 GAL MORN5 CDT1 BIRC5 ALPP CDCA3 ZNF695 CA6 ANKUB1 DHRS2 IL26 PANX3 BCL2L10 PZP PASD1 TNR CD247 MAGEB6 TESPA1 MUSK DMRTC2 MUC2 DES LMNTD1 PLK1 MYBL2 BUB1B IGF2BP1 CD79B CHRNA5 IL20RB COL6A5 BMPER IL16 TNXB SPRR2D CSAG1 CCL14 CFAP107 SPRR2E MYCN PPP1R16B CYP24A1 MDGA2 RNF186 DUOXA2 A4GNT TRIM72 ABCA10 C11orf21 MYOCD CALCB LY86 TTLL9 KRT83 AURKB IL22 SPN NWD1 G6PD DPPA2 AADAC TSPAN32 LHX2 CR2 OVCH2 SCGB3A1 PI3 NR1H4 HSF5 CSAG3 TMEM82 TLX1 SKA1 DMRT1 TPH2 PLK5 FAM216B KRT6A CCR2 CAPNS2 PTF1A FCRL3 H2BC13 SIT1 KLK13 MS4A1 PYHIN1 CPLX2 GPR31 CDHR5 TEX26 LY6D BTLA SPDYC CCL16 SMOC1 RAB3B OR52N4 TCHHL1 CNTNAP5 ZNF98 VIPR2 ARHGEF4 ABCC2 TEX15 DEFB126 SEC14L3 VPREB3 ICOS HMX2 SEPTIN12 FCRL4 BARX1 LHFPL3 CFAP95 HBE1 IGL RET CALML3 CFAP91 GAST SIAH3 DCAF4L2 EPHA6 RRM2 OR1F1 DLX2 ENO3 MAGEA12 HAS1 CXCR5 SYT5 CA9 BTNL9 KRT81 IGFBP1 CEP55 GABRA2 CD1B KIF1A RSPH10B2 TTC29 FMO2 CHGA NKAIN1 H2AC4 DLL3 CALB2 MAGEC1 AMY2A LINGO3 NECAB1 NKX2-3 PRC1 PLP1 LRRC31 LINC02210-CRHR1 SYT15 GLDC PCDH15 FDCSP FOSB CTXND1 LIN28B NPAS3 CREG2 ZNF556 RGS20 ATP1A4

Column: Table4.XLSX-Sheet1-gene
Caption: Click here for additional data file
Genes (54): NLRP5 OR2L13 SLITRK3 PHF3 ALMS1 ZFHX4 STK11 DSCAM EYA4 KEAP1 HERC2 CD163L1 F5 TPTE PRKDC CENPF PGBD1 NPC1L1 CACNA1E OR4A5 XIRP2 OR4C15 PLPPR4 ST18 TP53 KRAS CREBBP ASXL2 CNBD1 SCN1A TTN ASTN1 CFAP54 ZNF423 CHD7 NALCN CRB1 BOD1L1 AHNAK COL6A3 COL11A1 MUC16 TPR FMN2 SLC39A12 PTPRB ERBB4 COL19A1 CSMD2 CSMD3 DNAH11 SMARCA4 ZNF536 MTCL1

Column: Table5.XLSX-Sheet1-gene
Caption: Click here for additional data file
Genes (583): IRAG2 ANO2 TMEM45A CHST8 PARP15 UBAC2 GML OR6K3 CADM3 NALCN OR7C2 C4orf50 RORA TRPM2 ADAMTS16 FSCN2 NRG3 WSCD1 CDH13 GRB7 AQP1 GALNT7 SLC6A19 ARHGAP33 ITPK1 RTKN NCK2 PYHIN1 SMG6 PRRX2 CNTN2 NHLRC1 HAO2 SHISA6 EPHX4 GRM8 PLEKHG4B CCDC150 HLA-DMA HS3ST4 DEFB118 DPF3 PAWR SLC12A8 CTNNA2 AKAP13 SHOX2 OR2M4 PRRT1 CLYBL VSTM4 LELP1 TLR4 OR2T10 CASP8 NSG1 FLT4 OR2G2 RNF44 CARD10 CBLN4 RPL26 TUBA1C TIPE3 TMEM132D AGAP2 TSPAN4 CDH12 ARHGDIB L1TD1 METAP1D LCE3D CD300LD SEMA6B NEDD4L PXDN TMEM240 LCE6A IMMP2L MSRB1 HRH1 SIM1 POM121L12 PEAK3 GALNT9 SEC23B ZC3H12D SPATA19 CDC42BPB INCA1 ZC3HAV1L SNTG1 CRTC1 OPCML CCL11 MEST NFIX ATF7 CALCOCO2 GYPC MCF2L VAX1 SEPHS2 TPO TMEM132B SALL2 DRD3 MZF1 ZSCAN18 ELFN1 PRSS27 CCL7 CSMD2 CCL1 DLC1 FOXP4 SUFU PFKFB2 SPATC1 GPX5 CMKLR1 STAT5A GP2 VWA8 AGR2 OR2C3 USP29 PITX2 CD1B WIPI2 MEIS1 DHRS3 MRPL14 IRF4 NLRP8 TNIK CCND2 NTM EFCC1 LHX9 ZNF536 JPH3 GPR68 ADGRB1 KCNA7 PIGB MYT1L VPS13D MTUS1 CHRNA9 PDE6B F11R LCE2D GRIN2A TNRC6C SMAGP OR5L1 CRNN GFRA1 CA10 TACC2 TXNRD1 BTNL9 PLPP4 ZNF423 SPACA7 GNG7 CD1C GABRA5 OR10T2 ENDOD1 OR8K1 OSR2 CARD16 RPH3A COQ3 RPS15A TG PCBP3 NDRG1 PCMT1 CD96 BRF2 LOXHD1 COL6A1 OR2L13 CCND1 PRTN3 SMAD3 GPR162 HLA-DPA1 MROH2B NPS AGAP1 KPLCE NRXN2 DHRS7C TBC1D4 PTPRT OR2B11 AFF3 OR10K2 MROH6 OR6K6 OR14A16 DBNL DOCK2 CLP1 USP30 IFFO2 SIGLEC14 PAG1 NFE2L2 GNPNAT1 PRKAG2 COA1 CDC42 UBE2V1 SORCS2 RALGDS OR2G6 TH GATA2 CRYGD CPQ REG1B DNAH9 NKD2 CCDC40 VPS53 AJAP1 ITGAX KIF2B CXXC5 CD1E AMPD3 TRPV6 KCNA6 OR2M3 MED25 ZNF469 LCE4A AGPAT4 KCNAB2 PRKCE ITPR2 SLC8A3 NTF3 IL20RA VAX2 MYBPC3 ATRNL1 EGFLAM FBXL7 CRACR2A CACNA1C CRYAB SPATA13 OR4D1 PRR35 COL11A2 FLOT2 GORASP2 HDAC4 IKZF1 ZNF572 TTLL1 GRIN3B ARL5C CARD11 ZNF831 FLOT1 RADIL CLDN8 GUCA1A CD1D LDB2 CPZ MYH1 PRKCB LIME1 GALNT17 HOXA9 GPSM3 TEX29 CDK18 EBF3 TRIM29 KIRREL3 REG3G WSCD2 APOBEC1 SLC12A5 OR4C15 OR6X1 IQSEC3 FLG2 REG1A TENM2 ADCY2 HAVCR1 EDN3 STX6 PSMB9 MYO1G TPSD1 RASA3 SLC7A11 RYR1 OR6Y1 SPATA16 RASSF1 ELSPBP1 LRRIQ4 MYH13 PPP2R5C MAP3K9 CDH11 CHRNA4 COL6A5 SLIT3 NR1I2 WDR64 SCNN1A CFAP107 CSMD1 RGS11 CNTNAP2 RGS6 ARHGEF1 GABRB3 ADARB2 IQCK MNDA NPAP1 TM2D3 HEATR5B DBX2 PSEN2 SCN11A GGPS1 KNDC1 CCDC81 GRIN2B CACNA1E FGF5 SLC25A37 NFATC2 SELENOV BRSK2 CD1A PLCH2 TMEM243 SNTG2 EPHA8 LIMA1 KCNQ2 ASCL2 MYT1 GPR26 SORCS1 NFATC1 KPRP NLRP13 ADAMTS17 ELANE DSCAML1 HCAR1 OR4K5 TESPA1 RASSF5 CASP1 S100A8 BST1 HLA-E PFKP OR5I1 FAM78B OTX1 IFFO1 MGAT3 HECW2 HOXC4 TLL2 TLK1 BMERB1 WHR1 NXPE2 SPRR4 RAB37 COX7B2 RGS7 SPTA1 LCE1A TMEM225 CCL8 H4C6 OR5AN1 ALX1 OR2G3 TNNT3 FTMT HMGA2 ASTN1 DEFB123 OPN3 PGD YWHAG CACNA1A OR6K2 UNC13A NTSR1 PLEKHG5 EPHB6 POLR1A MCF2L2 PREX2 PFN2 CUX2 CAMTA1 VAC14 ITGB6 IVL FAM135B OR10X1 MYOM2 KRTAP11-1 OR6F1 RBFOX1 FGGY MAG TBX15 OR3A2 TTC38 SNCA DLGAP2 KCNK9 GLT1D1 DLK1 EGFL8 ARC DEFB116 CPXM2 OR6N2 CACNA2D4 SLC67A2 OR4A16 XKR6 CDH10 MAML2 TRAPPC9 OLFM1 PIK3CD DNAH10 LCE1B RALYL SLFN12L PDYN LCP2 APOB SH3BP4 AKNA SORCS3 ASIC2 CCDC146 SLC11A2 TBX4 TSNARE1 CELF4 PKNOX2 PEG3 DIP2C C1QL3 GAB4 DEFB135 LILRA4 RSPH3 PDCD1 HLA-DOA NXN CDH4 APRT LPGAT1 TGFB2 GABRB1 ADCY8 HTRA1 PTPRF OR4D5 CNTNAP5 IL17REL EEF1A2 GRXCR1 COL20A1 SLC9A3 SETMAR SLC6A3 KDM2B ANKRD1 SPIDR CCDC88C KIF26A HOOK2 ACOT7 SYT3 CCR4 ALPK1 PLXNA4 OR14J1 ADGRA1 PTGER4 NOS1 ADSS1 LRCH4 SERPINB5 TCERG1L CDH23 AHNAK UNC5A RBM15B COL23A1 OR5V1 MMP26 PTPRN2 TRPV5 NTRK3 SNRNP48 SLC6A18 OR6T1 MAP2K6 MYH2 NLRP11 OR1C1 UNKL AGBL1 DPP6 CLIP4 OR51I1 SLA2 VANGL1 NEU4 LRTM2 ETV6 PIP5K1A SPRR1A TRIM8 HOXC13 CACNA1B OR10Z1 EML4 PPDPFL TMEM132C CACNA1H MAP3K1 SRGN MEGF6 HS3ST2 RBFOX3 CCDC92 HSP90AA1 CNTN4 KCTD21 KLF13 ATP8B3 OR14C36 KRT1 SFSWAP SDK1 CBFA2T3 FGF6 DPEP1 SPMIP8 DUSP15 HGFAC BTBD7 NAV2 PRDM16 KCNA5 PADI1 COX19 TNK1 ASAP2 ALDH1L2
